Source: Rummagene, which extracts columns of genes from supplementary tables. Genes are given as human symbols even where the study used another organism, and not in the table's order.

Genes (1713): AAAS, AANAT, ABAT, ABCC5, ABHD12, ABI1, ABR, ABTB1, ACBD5, ACE, ACKR1, ACP1, ACSL3, ACSL6, ACSS2, ACTA2, ACTN1, ACTR2, ADAMTS2, ADAMTSL4, ADAR, ADCY5, ADCYAP1R1, ADD1, ADD2, ADD3, ADGRG1, ADK, ADNP, ADORA1, ADRA1A, ADSL, AFAP1, AFDN, AGAP1, AGBL5, AGFG1, AGL, AGPAT1, AGPAT3, AHCYL1, AHCYL2, AIFM1, AIFM3, AJUBA, AK2, AK3, AK5, AK9, AKAP12, AKR1A1, AKT1, ALAS1, ALCAM, ALDH4A1, ALDOA, ALG3, ALPK1, ALS2CL, AMOT, AMPH, AMZ2, ANAPC16, ANAPC7, ANGPT2, ANK2, ANK3, ANKRD13D, ANKRD65, ANKS1B, ANO6, ANP32E, ANXA6, ANXA7, AOPEP, AP1B1, AP1S2, AP2A1, AP2M1, AP4S1, APAF1, APBA2, APLP1, APLP2, APOBEC3F, APOL2, APOL3, APOL4, APOLD1, APOO, APP, APRT, AQP1, AQP4, ARFGAP1, ARHGAP24, ARHGAP33, ARHGAP9, ARHGDIA, ARHGEF1, ARHGEF28, ARHGEF4, ARHGEF7, ARHGEF9, ARL17A, ARL2, ARL6IP4, ARL6IP6, ARMC5, ARNT, ARSA, ART3, ASAH1, ASB13, ASNS, ASPH, ASPSCR1, ASS1, ASTN2, ASXL1, ATAT1, ATF3, ATF4, ATF5, ATF7, ATG12, ATG13, ATG4B, ATG9A, ATL1, ATL2, ATP11A, ATP11C, ATP13A2, ATP2A2, ATP2B1, ATP2C1, ATP5F1C, ATP5F1D, ATP5IF1, ATP5MC3, ATP5ME, ATP5MF, ATP5MK, ATP5PD, ATP5PF, ATP6V0A1, ATP6V0C, ATP6V1F, ATP6V1H, ATP8A1, ATP8B2, ATXN2L, AURKAIP1, AUTS2, AXIN1, B3GAT1, BAALC, BACE1, BAG6, BAIAP2, BAIAP3, BAX, BAZ1A, BBS4, BBS7, BCAM, BCAN, BCAR1, BCAS3, BCAT2, BCCIP, BCKDK, BCL11A, BCL6, BCOR, BEX3, BID, BIN1, BLCAP, BMP2K, BOLA3, BORCS7, BORCS8, BRCA1, BRD2, BRD4, BRD7, BRF1, BRWD1, BSCL2, BSDC1, BTBD7, BTF3, BTN2A2, BTN3A2, BTN3A3, BUD13, C1D, C1orf122, C1orf198, C22orf39, C3orf18, C5orf63, C8orf58, CABP1, CACNA1A, CACNA1E, CACNB1, CACNB2, CACNG6, CACTIN, CADPS, CADPS2, CALD1, CAMK1D, CAMK2A, CAMK2B, CAMK2G, CAMKK1, CAMKK2, CAMTA1, CAMTA2, CAND2, CAPN1, CAPN2, CAPN3, CAPRIN1, CAPRIN2, CAPZB, CARMIL1, CARNS1, CASK, CAST, CCDC107, CCDC121, CCDC136, CCK, CCM2, CCNC, CCND3, CCNL2, CCNQ, CCNT2, CCPG1, CCT6A, CCT7, CD109, CD14, CD200, CD4, CD47, CD59, CD74, CD99L2, CDC16, CDC42, CDC50A, CDCA7, CDH23, CDIN1, CDK11B, CDK16, CDK18, CDKL3, CDKN2A, CDKN2D, CELF1, CELF2, CELF3, CELF5, CEMIP2, CEP112, CEP44, CEP85L, CERS1, CES4A, CFH, CFL2, CFLAR, CGREF1, CHD2, CHD3, CHI3L2, CHL1, CHLSN, CHM, CHN1, CHN2, CHPF, CHRDL1, CHST8, CHTOP, CIDEA, CKLF, CLASP1, CLDN11, CLDND1, CLEC16A, CLGN, CLINT1, CLIP3, CLK1, CLPTM1, CLTA, CLU, CMIP, CMTM4, CNMD, CNNM2, CNOT4, CNPY2, CNRIP1, CNTN5, COG6, COL18A1, COL6A2, COMMD5, COMMD6, COPA, COPE, COPS7A, COPS8, COQ10A, COQ7, COX11, COX16, CPEB1, CPEB2, CPEB3, CPLX2, CPM, CPSF4, CREB1, CRELD1, CRMP1, CROT, CRTAC1, CRY2, CRYM, CSAD, CSK, CSNK1D, CSNK1E, CSPG5, CSRNP3, CSTF1, CSTF3, CTBP2, CTH, CTNNB1, CTSB, CTSC, CTTN, CUL4A, CUTA, CX3CR1, CXADR, CXCL12, CYB561A3, CYB561D1, CYBC1, CYFIP1, CYTH1, DAP3, DAZAP1, DAZAP2, DBF4B, DBNDD2, DCAF4, DCLK1, DCLK2, DCTN1, DCTN4, DCTN5, DDHD1, DDR1, DDX3X, DEF8, DENND10, DENND1B, DENND4A, DEPDC5, DERL3, DFFA, DGCR2, DGKZ, DGLUCY, DGUOK, DHCR7, DIAPH2, DIP2A, DIPK1A, DIPK2A, DIXDC1, DKK3, DLC1, DLG1, DLG2, DLG3, DLGAP1, DLGAP4, DMAC2, DMAP1, DMPK, DMTF1, DNAH9, DNAJA3, DNAJA4, DNAJB12, DNAJB6, DNAJC12, DNASE1L1, DNHD1, DNM1, DNM3, DNMT3A, DOHH, DPF1, DPH3, DPP10, DPYSL2, DPYSL3, DRC4, DRC8, DTNA, DUSP15, DYNC2LI1, DYNLL1, DYRK1A, DZIP1, EBAG9, EDF1, EDNRB, EEF1B2, EEF1D, EEF2KMT, EFCAB6, EFHD1, EGFL7, EHBP1, EI24, EIF2B3, EIF3L, EIF4G1, EIF4G3, ELMO1, ELMOD1, ELOB, ELOC, ELP2, EMC10, EML2, ENO1, ENOX2, ENSA, ENTPD6, EOLA1, EPB41L2, EPB41L5, EPDR1, EPHA8, EPN1, EPS15, ERAP1, ERAP2, ERBB2, ERBIN, ERC1, ERCC1, ERGIC3, ERLIN1, ERMN, ETNPPL, EVI5L, EWSR1, EXOC1, EXOC7, EXOSC3, EXOSC9, EYA1, EZR, F8, FAIM, FAM133B, FAM135A, FAM156A, FAM193B, FAM221A, FAM89B, FANCA, FARP1, FASTKD3, FBLIM1, FBXL5, FBXO17, FBXO25, FBXO3, FBXO4, FBXW7, FCGR3A, FCGR3B, FCGRT, FES, FEZ1, FEZ2, FGF13, FGF14, FGFR1OP2, FGFR3, FHL1, FHL3, FKBP1A, FKBP5, FKTN, FLAD1, FLCN, FLNC, FLT1, FOXJ3, FOXO4, FOXRED1, FOXRED2, FUZ, FXR1, FXYD6, FYN, G3BP2, GAB2, GABBR1, GABPB1, GABRB2, GABRB3, GAD1, GAD2, GAMT, GAP43, GAS2L1, GAS6, GAS7, GATD3, GBA1, GDA, GDAP2, GDI2, GDPD1, GEMIN8, GEN1, GFAP, GFOD1, GFOD2, GFRA2, GGA1, GGT5, GHDC, GINS3, GIPC1, GIT1, GIT2, GJB6, GLRX3, GLUL, GM2A, GMPR2, GNAO1, GNAS, GOLGA3, GOLGA4, GOLGA7, GOLM1, GOLM2, GOPC, GORAB, GPHN, GPM6A, GPM6B, GPNMB, GPR162, GPR34, GPRASP1, GPRASP2, GPSM1, GPT2, GRAMD1A, GRAMD1C, GRAMD2B, GREB1, GRIA2, GRIA3, GRIA4, GRIK2, GRIN1, GRIPAP1, GSN, GSTK1, GSTM1, GSTM4, GSTO2, GTF2I, GTF3C5, GTPBP3, GUK1, GYG1, H2AZ2, H3-3B, HAP1, HBP1, HDAC9, HEPH, HERC6, HHATL, HIF1A, HINFP, HIRIP3, HLA-A, HLA-C, HLA-DQB1, HLA-DRB1, HLA-F, HLTF, HM13, HMCES, HMGA1, HMGCS1, HMGN3, HNRNPA1L2, HNRNPA2B1, HNRNPAB, HNRNPC, HNRNPK, HNRNPL, HNRNPLL, HNRNPM, HNRNPUL1, HOOK2, HOPX, HPCAL1, HR, HS2ST1, HSD17B4, HSDL2, HSF2, HSP90AA1, HSPD1, HTATIP2, HTR2A, HTRA2, HYAL2, HYDIN, HYI, ICA1, ID1, IDH3B, IDS, IFT27, IFT46, IGSF8, IKBIP, IL18BP, IL1RAP, IL33, ILF3, ILRUN, IMMT, INAFM1, INF2, ING1, ING3, INO80C, INPP5F, INPP5K, INSIG1, INTS6, IP6K1, IP6K2, IQCE, IQSEC1, IQSEC2, IRAG1, IRF3, IRF7, ISCU, ISM2, ISOC2, ITGA7, ITGAV, ITGB1, ITGB4, ITPK1, ITSN1, ITSN2, JADE1, JAG2, JDP2, JMJD6, KALRN, KANK2, KARS1, KATNA1, KAZN, KBTBD3, KCNAB2, KCNC1, KCNC4, KCNIP1, KCNIP2, KCNIP4, KCNJ11, KCNJ14, KCNMA1, KCNMB3, KCNQ2, KCTD1, KCTD7, KDM2B, KHDC1, KIAA1191, KIF13A, KIF16B, KIF1A, KIF1B, KIF21A, KIF2A, KLC1, KLC2, KLC4, KLF10, KLHL2, KLHL27, KLHL4, KLHL5, KMT2E, KNG1, KREMEN1, KTN1, LACC1, LAIR1, LAMB3, LAMP2, LARP1B, LARP6, LDB3, LDLR, LDLRAD4, LEPR, LFNG, LGALS8, LGALS9, LGR6, LHPP, LIMA1, LIMCH1, LIMS2, LMO2, LMO7, LMTK1, LNX1, LRCH1, LRRC34, LRRC8A, LRRC8B, LRRFIP1, LRRFIP2, LRRTM4, LSM14A, LSM5, LTAP1, LTBP3, LUC7L, LUC7L3, LUZP1, LY6H, LYNX1, LYPD1, LYRM4, LYSMD2, MACROD2, MACROH2A1, MAD2L1BP, MADD, MAG, MAGED1, MAGI1, MAP2, MAP2K5, MAP3K12, MAP3K13, MAP3K20, MAP3K4, MAP3K7, MAP4, MAP4K4, MAP4K5, MAP6, MAP7D2, MAP7D3, MAPDA, MAPK1, MAPK7, MAPK8, MAPK8IP2, MAPK8IP3, MAPK9, MAPKAP1, MAPT, MARCHF2, MARK2, MARK3, MARK4, MARVELD2, MAST4, MATK, MATR3, MAX, MAZ, MBD1, MBD2, MBNL2, MBOAT7, MBP, MCAT, MCF2L, MCL1, MCM7, MCRIP1, MCTP2, MCTS1, MDGA2, MDM4, MECR, MED22, MED27, MEFV, MEPCE, MET, METTL13, METTL25B, METTL26, MFAP3, MFGE8, MFN2, MFSD12, MGAT1, MGRN1, MGST2, MIA2, MICA, MICAL3, MICU1, MID1IP1, MIF4GD, MINK1, MKNK2, MKRN1, MLC1, MLF1, MLF2, MLKL, MLX, MMAB, MOBP, MOCS2, MON1A, MORF4L2, MPC2, MPP1, MPPE1, MPRIP, MRAS, MRO, MRPL21, MRPL33, MRPL35, MRPL4, MRPL43, MRPL55, MRPS11, MRPS35, MSI2, MSL3, MSMO1, MTHFD1L, MTHFS, MTMR11, MTMR2, MTUS1, MUC4, MVP, MX1, MXD3, MXI1, MXRA7, MYADM, MYBPC1, MYH11, MYH14, MYL6, MYLK, MYNN, MYO1B, MYOT, N4BP2L2, NAA60, NAAA, NACA, NAIP, NAP1L1, NAPA, NARF, NASP, NBEA, NCALD, NCAM1, NCAPH2, NCDN, NCK2, NCKAP1, NCOA7, NCOR1, NCOR2, NCS1, NDRG2, NDRG3, NDRG4, NDUFA2, NDUFB11, NDUFB4, NDUFB5, NDUFS2, NDUFS5, NDUFV3, NEBL, NECTIN2, NECTIN3, NEFM, NEO1, NET1, NEU4, NF1, NF2, NFASC, NFE2L2, NFIB, NFKB1, NFKBIB, NFKBIL1, NFX1, NGRN, NHERF2, NIPSNAP2, NIT1, NLRP12, NMB, NME2, NMNAT2, NOL3, NOP56, NOS1AP, NOVA1, NPL, NPM1, NPRL3, NPTN, NR4A1, NR6A1, NRCAM, NRG2, NRXN1, NRXN2, NSD2, NSMF, NT5C3B, NTM, NTRK2, NTRK3, NUDT16, NUDT16L1, NUDT2, NUDT8, NUP50, NUP93, NUP98, NXNL2, OAS2, OAT, OBSL1, OCIAD1, OCLN, ODF2L, OGDH, OGG1, OLA1, OLFM1, OPALIN, OPCML, ORC4, OSBPL1A, OSBPL9, OTUB1, OTUD4, OXR1, P2RX5, P4HTM, PABIR2, PABPC4, PACRG, PACSIN2, PAFAH1B3, PAK4, PALM, PALM2AKAP2, PAN2, PANK2, PAPOLA, PAQR6, PARK7, PARP2, PARVB, PASK, PATZ1, PCCA, PCDH1, PCDH11X, PCDH11Y, PCDHA7, PCDHGA10, PCLO, PCMT1, PDCD10, PDCD2, PDE11A, PDE4A, PDE4B, PDE4D, PDE4DIP, PDE6B, PDE8A, PDHA1, PDHB, PDHX, PDK2, PDK3, PDLIM2, PDLIM7, PDS5A, PDZD7, PDZRN4, PET100, PEX19, PEX5, PFKFB2, PFKL, PFN2, PGBD2, PGCKA1, PGM3, PHACTR3, PHF11, PHF19, PHF20L1, PHF21A, PHF21B, PHF6, PHKB, PHLDB1, PHOSPHO1, PHPT1, PHYHD1, PHYHIP, PI16, PI4KA, PIAS2, PICALM, PICK1, PID1, PIGA, PIK3IP1, PIK3R1, PIKFYVE, PIN4, PIP4K2C, PIWIL2, PJA1, PKM, PKP2, PLA2G6, PLAT, PLCXD1, PLEC, PLEKHB1, PLK2, PLOD2, PLP1, PLPPR4, PLTP, PLXNB1, PML, PMP22, PMS1, PNCK, PNISR, PNKD, POC1A, POC1B, POLL, POLR1B, POP4, POU6F1, PP2D1, PPARA, PPCS, PPFIA1, PPIE, PPM1A, PPM1B, PPP1R12A, PPP1R1B, PPP1R21, PPP1R3F, PPP1R9A, PPP2R2B, PPP2R2C, PPP2R2D, PPP2R5A, PPP2R5C, PPP3CA, PPP3CB, PPP5C, PPP6R2, PPT2, PRDM16, PRDM2, PRDM8, PRDX2, PRDX5, PREPL, PRKAA1, PRKACB, PRKAG1, PRKAR1B, PRKCB, PRKCZ, PRKN, PRMT2, PRNP, PRODH, PRSS3, PRXL2A, PSAT1, PSD3, PSIP1, PSMA3, PSMB2, PSMB8, PSMC5, PSMD13, PSME1, PSMG3, PSMG4, PTGR1, PTK2, PTK2B, PTP4A2, PTP4A3, PTPN2, PTPN6, PTPRB, PTPRD, PTPRF, PTPRJ, PTPRM, PTPRN, PTPRO, PTPRR, PTPRS, PTPRT, PTPRZ1, PUM1, PXN, PYGM, QSOX1, QTMAN, RAB11FIP3, RAB29, RAB35, RAB3GAP1, RAB6A, RABEP1, RABEPK, RABGAP1L, RABL2B, RAD1, RAD51C, RAI2, RALGPS1, RANBP6, RAP1A, RAP1GAP, RAP1GDS1, RAPGEF4, RAPGEF6, RAPH1, RARB, RARG, RASA1, RASA4, RASGRF1, RASGRP2, RASGRP3, RB1CC1, RBBP6, RBIS, RBL1, RBM23, RBM4, RBM5, RBMS1, RBMX, RBP1, RBPJ, RCAN1, RCAN2, RCOR3, RDH11, RECQL5, RELL2, RELN, RERE, RERG, RFX3, RFX4, RGMA, RGN, RGS10, RGS12, RGS3, RGS4, RGS5, RHBDD2, RHOU, RIMS1, RIMS2, RIOK2, RNASE1, RNASEH2B, RNF103, RNF138, RNF146, RNF166, RNF19B, RNF4, RNH1, RNPS1, RO60, RPGR, RPL11, RPL13, RPL15, RPL17, RPL28, RPL3, RPL31, RPL34, RPL36, RPL38, RPL41, RPL6, RPL8, RPN2, RPP30, RPS10, RPS14, RPS15A, RPS20, RPS24, RPS27A, RPS6KA1, RRAGB, RTN1, RTN4, RUBCN, RUFY2, RUFY3, RWDD1, S100A13, SAE1, SAMD4A, SANBR, SARNP, SATB2, SC5D, SCAMP5, SCAND1, SCARB1, SCARB2, SCHIP1, SCN3B, SCN7A, SCP2, SCRIB, SDCBP2, SEC13, SEC14L1, SEC22C, SEC61A2, SEC61G, SEMA4D, SEMA6D, SEPTIN3, SEPTIN4, SEPTIN6, SEPTIN7, SEPTIN8, SEPTIN9, SERBP1, SERF2, SERINC5, SERPINB8, SERPINE2, SERPINI1, SET, SETBP1, SETD3, SEZ6L2, SF1, SGCD, SGCE, SGK1, SH2B1, SH3BP2, SH3D19, SH3GL3, SH3GLB1, SH3KBP1, SHANK2, SHISA4, SIAE, SIAH1, SIGIRR, SIN3A, SIRAL2, SIRPB1, SIRT2, SKP1, SLAIN1, SLC12A5, SLC14A2, SLC16A1, SLC1A2, SLC1A3, SLC1A4, SLC24A1, SLC25A27, SLC26A6, SLC29A1, SLC29A3, SLC2A11, SLC35A2, SLC35E2B, SLC38A10, SLC39A3, SLC39A8, SLC3A2, SLC4A4, SLC61A1, SLC66A2, SLC6A12, SLC6A15, SLCO1A2, SLCO3A1, SLFN11, SLITRK4, SMAD2, SMAD6, SMAD7, SMAP2, SMARCAL1, SMARCB1, SMARCC2, SMG7, SMIM8, SMPD4, SMYD3, SNAP23, SNAP25, SNAPC2, SNCA, SNRNP35, SNRPN, SNX11, SNX15, SNX18, SNX7, SOCS4, SOD2, SORBS1, SORBS2, SORCS1, SP100, SPAG6, SPAG9, SPART, SPATA13, SPATA2, SPATA7, SPECC1, SPECC1L, SPEF2, SPEG, SPHK2, SPHKAP, SPIN3, SPMIP6, SPNS1, SPOCK2, SPOCK3, SPON2, SPPL2B, SPTAN1, SPTB, SPTBN1, SPTLC1, SQSTM1, SREK1, SRGAP3, SRGN, SRP19, SRP54, SRP9, SRPK2, SRSF10, SRSF2, SRSF3, SRSF6, SS18, SSBP3, ST3GAL4, ST7, ST7L, STARD13, STARD3, STAU2, STEAP2, STEEP1, STIM2, STK16, STK24, STMN1, STOM, STRADA, STRBP, STRIP2, STRN3, STRN4, STX16, STX2, STX3, STXBP1, SUCLG2, SUGP2, SULF2, SULT1A1, SUMF2, SUN2, SUOX, SUPT20H, SUPT5H, SUSD4, SV2B, SYCE1, SYN2, SYNCRIP, SYNE1, SYNGR1, SYNJ1, SYNJ2, SYNM, SYNPO, SYS1, SYT1, SYT15, SYT6, SYTL2, SYTL4, SZRD1, TAF15, TAF1C, TAF9, TAGLN3, TAOK2, TAP2, TARBP2, TASOR, TBC1D24, TBC1D9B, TBL1X, TBX1, TCAF1, TCEA2, TCEAL4, TCERG1, TCF12, TCF20, TCF3, TCF7L2, TCN2, TCOF1, TCP11L1, TCTN1, TESC, TFIP11, TGFB2, TGIF2, TGOLN2, THEMIS2, THRA, THSD1, THTPA, TIAM2, TIE1, TINF2, TIPARP, TIRAP, TJP2, TKT, TM4SF18, TMBIM6, TMCC1, TMCC2, TMEM100, TMEM11, TMEM126A, TMEM129, TMEM130, TMEM178A, TMEM184B, TMEM185A, TMEM214, TMEM230, TMEM50B, TMEM64, TMEM87A, TMEM8B, TMEM98, TMLHE, TMPO, TNFRSF25, TNK2, TNNT1, TNPO2, TNRC6B, TOB1, TOR1AIP2, TOX2, TP53AIP1, TP53INP1, TPD52, TPD52L2, TPM1, TPM3, TPRA1, TRAF3IP2, TRAFD1, TRAPPC1, TRAPPC13, TRIM13, TRIM36, TRIM41, TRIM7, TRIM9, TRIOBP, TRIP13, TRMT1, TRMT9B, TRO, TRPT1, TSC22D1, TSC22D3, TSPAN17, TSPAN9, TSTD1, TTC3, TTF1, TTI2, TTL, TTLL11, TTYH2, TUB, TWF1, U2AF1, UBAP1, UBAP2L, UBE2A, UBE2D3, UBE2E1, UBE2H, UBE2J2, UBE2L6, UBP1, UBXN6, UCKL1, UGP2, UIMC1, ULK2, UNC45A, UPF3A, UQCR10, UQCRB, URGCP, USP15, USP16, USP19, USP2, USP48, USP5, VAMP1, VAPB, VAV2, VCAN, VCF2, VCPKMT, VDAC3, VEGFB, VGLL4, VLDLR, VMO1, VPS13A, VPS13C, VPS28, VPS29, VPS41, VPS53, VPS54, VPS8, VWA5A, WAC, WASF2, WDR13, WDR20, WDR25, WDR33, WDR35, WDR45, WDR81, WDR83, WEE1, WFS1, WHR1, WLS, WNK1, XPA, XPNPEP3, XRCC3, YBEY, YIF1B, YJEFN3, YPEL3, YPEL5, YTHDC1, YWHAE, YWHAZ, ZBTB1, ZC4H2, ZDHHC16, ZDHHC8, ZFAND1, ZFAND5, ZFP91, ZFR2, ZFYVE16, ZFYVE21, ZFYVE9, ZHX1, ZMAT4, ZMYM2, ZNF182, ZNF207, ZNF226, ZNF260, ZNF266, ZNF280D, ZNF326, ZNF331, ZNF33A, ZNF345, ZNF365, ZNF385A, ZNF385B, ZNF397, ZNF398, ZNF483, ZNF493, ZNF506, ZNF519, ZNF529, ZNF577, ZNF580, ZNF610, ZNF638, ZNF655, ZNF664, ZNF680, ZNF688, ZNF746, ZNF805, ZNF83, ZNF84, ZRANB2, ZSCAN12, ZSWIM7, ZSWIM8, ZWINT, ZXDC
Column: pone.0079448.s012.xls-model2_ranked-gene_name
Caption: (with 19,556 transcripts) as model 1, 1,769 genes (with 5,848 transcripts) as model 2 (**Table S7**)  rSeqDiff estimations for the 1769 genes classified as model 2, with the annotations of the relevant neurological diseases for the 173 genes among the top 400 genes. (XLS)  Click here for additional data file

Genes (5): EHBP1, GRIN1, NRCAM, RPN2, SORBS1
Column: pone.0079448.s010.doc-0-Gene
Caption: for the skipped exons in the RefSeq annotation database are used in our analysis. **Table S5**  Comparison of the estimated differentially used exon inclusion levels for the five RT-PCR validated genes between rSeqDiff and the exon-based method in Voineagu et al . (DOC)  Click here for additional data file

Paper: PMC3832546
